Paper: PMC4415817
Gene lists read by software from the paper's tables and supplementary files (Rummagene). Names were converted to human gene symbols, whatever the organism studied; row order is not kept.

Column: pone.0123928.s003.docx-0-Molecule
Caption: of the transcripts of the CLM family members, oligos 3 to 18 were used (**S1 Table**)  List of primers used in this study for RT-PCR and QT-PCR.(DOCX)  Click here for additional data file
Genes (10): CCL17 CD300A CD300C CD300E CD300LB CD300LD CD300LF IL6 NANOS2 PTGS2
